Paper: PMC6843025
Gene lists read by software from the paper's tables and supplementary files (Rummagene). Names were converted to human gene symbols, whatever the organism studied; row order is not kept.

Column: Table_1.DOCX-0-Gene
Caption: The sequences of the forward and reverse primers of genes analyzed are provided in **Supplementary Table 1**  Click here for additional data file
Genes (5): B3GAT1 PRPH NEFH GAPDH TUBB3
